Paper: PMC7896726
Gene lists read by software from the paper's tables and supplementary files (Rummagene). Names were converted to human gene symbols, whatever the organism studied; row order is not kept.

Column: EVA-14-446-s003.xls-Reduced_ZHp_in_anadromous_salmon-Genesymbol; EVA-14-446-s004.xls-Reduced_ZHp_in_anadromous_salmon-Genesymbol
Caption: indicated by †. A detailed description of the genes can be found in File **S2**  Supplementary Material  Click here for additional data file
Genes (15): PPM1K ASB5 WDR17 PSMD4 BCL2L13 ZNF687 ABCG2 MACF1 G3BP2 PIP5K1A DGKB SPCS3 MYBPC3 USO1 SBF2

Column: EVA-14-446-s004.xls-Missense_SNPs-Genesymbol
Caption: by saltwater for 24 hr at six sampling points over a 110‐day period (File **S3**)  Supplementary Material  Click here for additional data file
Genes (42): LAMA1 TRIM21 COL8A1 GLDN KDM4A CTSL CFAP44 NDUFA10 LONRF2 LTBP3 CASR FHL2 GIMAP4 ATAD5 PRR21 IL2RB SYNE2 CLDN4 PTGES3 TBC1D10A ANOS1 ZNF585A ZNF180 RPAP3 SMG7 HIP1R CPT1A ZNF449 CEACAM5 ZNF135 BDP1 DLC1 IQGAP2 ZNF233 HECTD4 DNAAF4 PAK6 KCNJ1 CBS FHOD3 MLXIP PWWP3B
